Gene lists read by software from the paper's tables and supplementary files (Rummagene). Names were converted to human gene symbols, whatever the organism studied; row order is not kept.

Genes (1278): A2ML1, AADAT, AASS, ABAT, ABCA1, ABCA3, ABCA7, ABCG1, ABCG2, ABTB3, ACADSB, ACAP1, ACBD7, ACOXL, ACSBG1, ACTA2, ACTC1, ACTN3, ADAMTS1, ADAMTS10, ADAMTS12, ADAMTS2, ADAMTS8, ADAMTS9, ADAMTSL4, ADCY5, ADGRA2, ADGRG2, ADGRG5, ADM, ADORA2A, ADPRH, ADRA2B, ADRA2C, AFF2, AGMAT, AHR, AIG1, AJAP1, AK4, AK5, AKAP1, ALCAM, ALDH3A2, ALPK2, AMIGO2, AMIGO3, AMOTL2, AMPD3, ANK1, ANKEF1, ANKRD13B, ANKRD24, ANKRD34B, ANKRD35, ANO1, ANO2, ANO9, ANOS1, ANP32B, ANTXR2, ANXA2, AP1M2, AP1S2, AP3B2, APC2, APCDD1, APCDD1L, APH1B, APLN, APLNR, APOBEC3D, ARAP3, ARC, ARHGAP18, ARHGAP23, ARHGAP4, ARHGAP8, ARHGEF16, ARHGEF4, ARSL, ARTN, ASPHD2, ATOH8, ATP10A, ATP1A3, ATP2A3, ATP8A1, ATP8A2, ATXN7L1, AXIN2, B3GALT1, B3GALT5, B3GAT2, BACE1, BACE2, BAHCC1, BAIAP3, BBS5, BCAM, BCAN, BCAS4, BCHE, BCL6B, BDH1, BDKRB2, BEND4, BGN, BHLHE41, BICDL1, BICDL2, BMF, BMI1, BMP4, BNC2, BOK, BRINP1, BSN, BSPRY, BTBD17, BTG2, BTN3A1, BTN3A2, C13orf42, C1R, C1S, C1orf115, C1orf116, C1orf21, C2CD2, C2orf15, C3, C6orf132, C6orf141, CA2, CABP1, CACHD1, CACNA1B, CADM2, CADM3, CADPS2, CALB1, CALN1, CAMK1D, CAMK2D, CAMK2N2, CAMKK1, CAMKMT, CAMKV, CAPN6, CAPS2, CARMIL2, CARMIL3, CASP7, CASP9, CAVIN1, CAVIN3, CBLC, CBR3, CBX7, CCDC149, CCDC177, CCDC33, CCDC57, CCDC85A, CCDC92, CCDC92B, CCKBR, CCN1, CCN2, CCPG1, CD109, CD1D, CD24, CD248, CD4, CD44, CD74, CD83, CD99, CDC42EP2, CDC50B, CDH1, CDH10, CDH11, CDH2, CDH20, CDH24, CDH3, CDK14, CDKN1A, CDS1, CDX1, CDX2, CEBPZOS, CELF5, CELSR2, CEND1, CENPE, CERCAM, CFAP410, CFAP95, CGN, CGNL1, CHGA, CHGB, CHRDL1, CHRM3, CHRNB2, CHRNB4, CHST4, CHST8, CIART, CIMAP3, CKMT2, CLDN11, CLDN3, CLDN4, CLDN7, CLU, CMKLR1, CNKSR2, CNKSR3, CNMD, CNRIP1, CNTFR, CNTN1, CNTNAP2, COL11A2, COL13A1, COL1A1, COL23A1, COL2A1, COL5A1, COL8A2, COL9A1, COL9A2, COL9A3, COLGALT2, COQ8A, COX6B2, CPNE9, CPZ, CR2, CRABP1, CRABP2, CRACR2B, CRB2, CRB3, CRIP3, CRIPTO, CRIPTO3, CRISPLD2, CRYBB1, CRYBG1, CRYBG2, CRYM, CSK, CTNNA2, CTTNBP2, CUEDC1, CUZD1, CXCL14, CXCL5, CXCL6, CYB561, CYBA, CYP11A1, CYP26A1, CYP2S1, CYP2U1, CYRIA, DAB2, DACH1, DACT1, DAZL, DCAF12L1, DDIT3, DDIT4L, DDX25, DENND1C, DES, DGAT2, DGKB, DGKK, DHRS3, DIPK2A, DISP2, DKK1, DKK4, DLEU7, DLL1, DLL3, DMRTA1, DMTN, DNER, DNMBP, DNMT3B, DOCK2, DOK5, DPP4, DPP6, DPP7, DPPA4, DPYSL3, DSEL, DSP, DTNA, DTWD2, DTX1, DTX3L, DUSP16, DUSP6, DYSF, ECHDC3, EDAR, EDIL3, EEF1A2, EFEMP1, EFHC2, EFHD1, EFNB1, EFNB2, EGFLAM, EGFR, EGLN3, EIF2AK4, ELAVL2, ELF3, ELFN1, ELFN2, ELK3, ELMO3, EMILIN1, ENG, ENPP5, EOGT, EOMES, EPB41L3, EPB41L4B, EPCAM, EPHA1, EPHA2, EPHA8, EPHB1, EPHB3, EPHB6, EPOP, EPPK1, ERBB2, ERRFI1, ERVMER34-1, ESPN, ESRP1, ESRP2, ESYT3, ETS1, EVA1A, EVA1B, EVX1, EXPH5, F2RL1, FAAH, FABP3, FAM110B, FAM110C, FAM124A, FAM162A, FAM167A, FAM222A, FAM43A, FAM53B, FAM78A, FAM86B1, FAT4, FBN2, FBXL14, FBXL16, FBXO2, FBXO41, FCHO1, FEZ1, FEZF1, FGD4, FGF17, FGF18, FGF19, FGF2, FGF4, FGF8, FGFBP3, FGFR2, FGFRL1, FHDC1, FKBP9, FLRT2, FLT1, FLVCR2, FN1, FNDC10, FNDC5, FOXB1, FOXC1, FOXD3, FOXH1, FOXI3, FOXN3, FOXO1, FOXO4, FOXO6, FOXP4, FRAT2, FRY, FRZB, FSCN1, FST, FSTL4, FUT2, FUT9, FXYD6, FZD1, FZD10, FZD5, FZD7, FZD8, GABBR2, GABRA5, GABRB2, GABRB3, GABRQ, GAD1, GAL, GALNT18, GALNT3, GALNT6, GAREM2, GARIN5A, GASK1A, GATA4, GATA6, GBX2, GCNT2, GDAP1, GDPD2, GEN1, GJA1, GJA3, GJA5, GLB1L3, GLCE, GLIPR1L1, GLS2, GLT8D2, GLYATL1, GMPR, GNAI1, GNAO1, GNG2, GNG3, GNG4, GNPTAB, GPATCH11, GPC4, GPLD1, GPM6B, GPR160, GPR176, GPR37, GRAMD2B, GRB7, GRHL2, GRIA4, GRID2, GRIK2, GRIK4, GRIN2A, GRIN2B, GRIN2D, GRM3, GRTP1, GSTO1, GSTO2, GUCA1A, GUCY1B1, HAGHL, HAPLN3, HBP1, HCN1, HDAC9, HEBP1, HECW1, HENMT1, HERC5, HES1, HES7, HESX1, HGSNAT, HHAT, HHIPL2, HIPK2, HK2, HLA-DOA, HLA-DPB1, HMCN1, HMCN2, HMOX1, HMX2, HOOK1, HOOK2, HOXA1, HOXA3, HOXB1, HOXB2, HPCAL4, HS3ST5, HSD11B2, HSPA2, HTRA1, ICA1, ICAM3, ID3, IDO1, IER3, IER5L, IGFBP2, IGFBP3, IGSF21, IKZF1, IL10RB, IL13RA1, IL17RB, IL17RD, IL1RAPL1, INHBB, INSR, INTS6L, IQSEC2, IRF6, ISLR, ISLR2, ITGA2, ITGA3, ITGA4, ITGA5, ITGA6, ITGB8, ITIH5, ITPK1, ITPR3, ITPRID2, JADE1, JAKMIP2, JARID2, JCAD, JMY, JPH4, KAT7, KBTBD8, KCND2, KCNG3, KCNH5, KCNJ11, KCNK1, KCNK12, KCNK5, KCNK6, KCNMA1, KCNN2, KCNQ4, KCP, KCTD12, KCTD8, KDF1, KDM4C, KHDRBS3, KIAA0040, KIF21A, KIF5A, KIFAP3, KIFC3, KIRREL2, KITLG, KIZ, KLHDC7A, KLHL24, KLK10, KMT5A, KRT7, KRTCAP3, KSR2, L1CAM, L1TD1, LAD1, LAMC2, LARGE2, LCK, LDB2, LDLRAD4, LEF1, LGALS3BP, LGI1, LGI2, LHFPL4, LHFPL6, LHX4, LIMCH1, LINGO1, LINGO2, LIX1L, LLGL2, LMCD1, LMF1, LMO3, LMO7, LMTK1, LNX1, LOC122539214, LPAR3, LPAR6, LPL, LRFN5, LRIG1, LRP4, LRRC3, LRRC3B, LRRC4, LRRC4C, LRRC55, LRRC75A, LRRN1, LRRN2, LUZP2, LY75, LZTS3, MACC1, MACROH2A2, MAF, MAGEL2, MAL2, MALL, MALT1, MAMDC2, MAN1C1, MAP2K6, MAP3K21, MAP3K5, MAP6, MAP7, MAPK13, MAPK8IP1, MARCHF4, MARVELD3, MATCAP2, MATK, MBNL1, MBNL3, MCC, MCOLN3, MDFIC, MEGF10, MEGF11, MEIOC, MERTK, MESP1, MET, MFAP4, MFGE8, MFSD6, MGST2, MID1, MIMS2, MIXL1, MLLT3, MLLT6, MMP2, MMP24, MOB3B, MOB3C, MPP1, MPP2, MPPED2, MPV17L, MRAP2, MRC2, MSGN1, MSX1, MSX2, MT1E, MT1F, MT1G, MTA3, MTARC2, MTMR7, MTUS1, MUC3A, MXRA7, MYB, MYC, MYCN, MYLIP, MYO18A, MYO1E, MYO1F, MYO3B, MYO5C, MYO7A, N4BP3, NACAD, NAIP, NALF2, NAV2, NBEA, NBPF15, NBPF8, NBPF9, NEBL, NECTIN3, NEDD4, NEFL, NEGR1, NFE2L3, NFIC, NGFR, NHSL2, NIBAN1, NIN, NIPA1, NIPA2, NIPAL1, NIPAL3, NKAIN2, NKD1, NKX1-2, NKX6-1, NLGN3, NME3, NME5, NMNAT2, NMRK2, NOD1, NOS2, NOTUM, NOVA2, NPAS1, NPDC1, NPFFR2, NPIPB6, NPR1, NPTX1, NPTXR, NPY1R, NR3C1, NRG1, NRIP1, NRP2, NRXN1, NRXN2, NRXN3, NSG1, NTM, NTN1, NTS, NWD2, OAF, OCLN, ODC1, OLFML2B, OLFML3, OLIG2, ONECUT2, OPRD1, OSBPL10, OSBPL6, OTUD1, OTUD7A, OTX2, P2RX5, PABPC4L, PACSIN1, PADI2, PAIP2B, PAK3, PALM3, PANX2, PAQR5, PARD6A, PARP12, PARP14, PARP9, PATJ, PBX1, PCBP4, PCDH10, PCDH9, PCDHB14, PCDHGC3, PCDHGC4, PCLO, PCNX2, PCOLCE, PCSK1, PCSK6, PDE2A, PDE3A, PDE4B, PDE4C, PDE4D, PDGFC, PDGFD, PDK1, PDZD2, PDZD4, PDZRN3, PFKP, PGBD5, PGM1, PHC1, PHC2, PHLDA1, PHYHIP, PIEZO1, PIEZO2, PIK3CD, PIK3R1, PIK3R5, PIM2, PIP4P2, PIP5K1B, PIP5KL1, PIPOX, PITPNM3, PITX2, PKDCC, PKIG, PKP2, PLA2G2A, PLA2G4C, PLAAT1, PLAAT3, PLAGL1, PLAU, PLCB2, PLCE1, PLD5, PLEKHA2, PLEKHA6, PLEKHB1, PLEKHF1, PLEKHG6, PLP2, PLPP1, PLPP2, PLPP3, PLXNA4, PNMA3, PNPLA5, PODXL2, POLR3G, POU3F1, PPFIA3, PPFIBP2, PPL, PPM1B, PPM1N, PPP1R16A, PPP1R16B, PPP1R1B, PPP2R2B, PRDM14, PREX1, PRKAR1B, PRKAR2B, PRKCB, PRKCH, PRMT2IP, PRODH, PROM1, PROS1, PROX1, PRR5-ARHGAP8, PRRG3, PRRX1, PRSS16, PRSS35, PRTG, PSMB8, PTCHD1, PTCHD4, PTGES, PTGIS, PTPRN2, PWWP2A, PYGM, PYGO1, RAB17, RAB33A, RAB3A, RAB3C, RAB42, RABGAP1L, RAI1, RAMP2, RAP1GAP2, RAPGEF5, RARRES2, RASD2, RASEF, RASGRF2, RASGRP2, RASSF9, RBFOX3, RBM20, RBM43, RBM47, RBP1, REEP6, RELL2, REPS2, RGL3, RGMB, RGPD6, RGS17, RGS5, RHBDD2, RHBDF1, RHOB, RHOD, RHOH, RHPN2, RIMKLA, RIN2, RIPK4, RIPOR1, RIPOR2, RND1, RND2, RNF122, RNF125, RNF144B, RNF19A, RNF24, RNF43, RNFT1, RNLS, ROBO2, ROR1, ROR2, RORB, RPL22L1, RPP25, RRAGD, RSPO3, RTL5, RTN1, RUNX1T1, RYR1, S100A16, S1PR1, SACK1F, SALL1, SALL2, SALL3, SAMD12, SAMHD1, SATB2, SCG5, SCHIP1, SCML1, SCN1A, SCN4B, SCN9A, SCNN1A, SCUBE1, SEC14L5, SEC24D, SEL1L3, SEMA3C, SEMA3F, SEMA4A, SEMA5B, SEMA6B, SEMA6D, SEPHS1, SEPTIN5, SERINC5, SERPINB9, SERPINE2, SERPINF1, SERTAD2, SETD4, SETD7, SEZ6, SEZ6L, SFRP1, SFRP2, SGK1, SGK3, SGMS1, SGSM1, SH2D3A, SH2D3C, SH3GL2, SH3YL1, SHANK2, SHFL, SHISA2, SHOX2, SHROOM4, SIGIRR, SIPA1L2, SIX3, SKA1, SKAP2, SLAIN1, SLC13A3, SLC16A12, SLC16A14, SLC17A9, SLC18A2, SLC19A3, SLC1A1, SLC1A3, SLC1A4, SLC22A23, SLC22A3, SLC24A2, SLC24A3, SLC25A21, SLC27A2, SLC27A6, SLC29A1, SLC2A12, SLC30A3, SLC30A4, SLC35G1, SLC37A1, SLC38A4, SLC39A10, SLC39A11, SLC39A8, SLC41A2, SLC43A2, SLC44A1, SLC47A1, SLC4A11, SLC4A8, SLC68A1, SLC6A11, SLC7A11, SLC7A2, SLC7A3, SLC7A8, SLC8A1, SLC9A7, SLCO2A1, SLCO4A1, SLIT2, SLITRK5, SLITRK6, SMAP2, SMARCA2, SMIM10L2A, SMOC2, SMPD1, SMPDL3B, SMYD2, SNAI2, SNAI3, SNCB, SNTB1, SNTG2, SOAT1, SOCS1, SOD3, SORBS2, SORCS1, SORCS2, SORL1, SOX3, SP110, SP5, SP6, SP8, SPART, SPIN2A, SPMIP4, SPON1, SPR, SPRED2, SPRY1, SPRY3, SPTSSB, SRRM4, SSPN, ST14, ST8SIA2, ST8SIA4, STAC2, STAP2, STEAP1, STEAP3, STIM1, STMN2, STMN3, STOM, STRA6, STXBP5L, SYN1, SYN3, SYNDIG1L, SYNE4, SYNGR3, SYNPO2, SYP, SYT13, SYT16, SYT2, SYT3, SYT7, SYTL2, TAC3, TACR3, TAF4B, TAFA4, TAGLN3, TAP2, TBC1D2, TBC1D8, TBX6, TBXT, TCERG1L, TCF15, TCF7, TCF7L1, TCF7L2, TCHP, TDRP, TENT5B, TERF1, TERT, TESC, TFCP2L1, TFE3, TGFB1, THBS1, THSD7B, THY1, TIAM1, TIFA, TINAGL1, TJP2, TJP3, TLCD3B, TLCD4, TLE1, TM4SF18, TMEM108, TMEM125, TMEM132B, TMEM132C, TMEM132D, TMEM151B, TMEM154, TMEM178A, TMEM178B, TMEM198, TMEM200A, TMEM26, TMEM266, TMEM63C, TMEM64, TMPRSS2, TMSB4X, TMT1A, TMTC2, TNC, TNFRSF10C, TNFRSF11B, TNFRSF19, TNFRSF8, TNFRSF9, TNFSF11, TNNI3, TNRC18, TNS2, TOX, TOX3, TP73, TPM1, TRABD2A, TRANK1, TRIB1, TRIL, TRIM24, TRIM38, TRIM9, TRIML2, TRMT9B, TRNP1, TRPC4, TRPM3, TRPS1, TRPV4, TSPAN18, TSPAN2, TSPAN4, TSPOAP1, TTBK1, TTC29, TTC9, TTLL12, TTYH1, TUBA4A, TUBB2A, TUBB2B, TUBB4A, TVP23A, TYRO3, UGP2, UNC13A, UNC13D, UNC5A, UNC5B, URAD, USP18, USP44, USP9X, VAMP8, VANGL1, VAV3, VEPH1, VIL1, VIM, VIPR1, VSNL1, VWCE, WARS1, WDR17, WLS, WNT3, WNT3A, WNT5B, WNT8A, XKR7, XYLT1, YAF2, YPEL2, ZBTB10, ZBTB3, ZBTB38, ZBTB44, ZCCHC12, ZDHHC22, ZEB1, ZEB2, ZFHX3, ZHX3, ZIC2, ZIC3, ZIC5, ZMAT4, ZNF165, ZNF185, ZNF385C, ZNF395, ZNF398, ZNF436, ZNF483, ZNF503, ZNF512B, ZNF516, ZNF600, ZNF70, ZNF703, ZNF860, ZNF878, ZSCAN10, ZYG11A
Column: mmc2.xlsx-TableS1-Unnamed_3
Caption: 1%, a fold change of at least ±2, and a base mean ≥ 100 (**Table S1**)  Table S1. List of genes significantly upregulated and downregulated at 36 h (NMP) compared with undifferentiated hESCs, including fold change and FDR values

Genes (1273): A2ML1, AADAT, AASS, ABAT, ABCA1, ABCA3, ABCA7, ABCG1, ABCG2, ABTB3, ACADSB, ACAP1, ACBD7, ACOXL, ACSBG1, ACTA2, ACTC1, ACTN3, ADAMTS1, ADAMTS10, ADAMTS12, ADAMTS2, ADAMTS8, ADAMTS9, ADAMTSL4, ADCY5, ADGRA2, ADGRG2, ADGRG5, ADM, ADORA2A, ADPRH, ADRA2B, ADRA2C, AFF2, AGMAT, AHR, AIG1, AJAP1, AK4, AK5, AKAP1, ALCAM, ALDH3A2, ALPK2, AMIGO2, AMIGO3, AMOTL2, AMPD3, ANK1, ANKEF1, ANKRD13B, ANKRD24, ANKRD34B, ANKRD35, ANO1, ANO2, ANO9, ANOS1, ANP32B, ANTXR2, ANXA2, AP1M2, AP1S2, AP3B2, APC2, APCDD1, APCDD1L, APH1B, APLN, APLNR, APOBEC3D, ARAP3, ARC, ARHGAP18, ARHGAP23, ARHGAP4, ARHGAP8, ARHGEF16, ARHGEF4, ARSL, ARTN, ASPHD2, ATOH8, ATP10A, ATP1A3, ATP2A3, ATP8A1, ATP8A2, ATXN7L1, AXIN2, B3GALT1, B3GALT5, B3GAT2, BACE1, BACE2, BAHCC1, BAIAP3, BBS5, BCAM, BCAN, BCAS4, BCHE, BCL6B, BDH1, BDKRB2, BEND4, BGN, BHLHE41, BICDL1, BICDL2, BMF, BMI1, BMP4, BNC2, BOK, BRINP1, BSN, BSPRY, BTBD17, BTG2, BTN3A1, BTN3A2, C13orf42, C1R, C1S, C1orf115, C1orf116, C1orf21, C2CD2, C2orf15, C3, C6orf132, C6orf141, CA2, CABP1, CACHD1, CACNA1B, CADM2, CADM3, CADPS2, CALB1, CALN1, CAMK1D, CAMK2D, CAMK2N2, CAMKK1, CAMKMT, CAMKV, CAPN6, CAPS2, CARMIL2, CARMIL3, CASP7, CASP9, CAVIN1, CAVIN3, CBLC, CBR3, CBX7, CCDC149, CCDC177, CCDC33, CCDC57, CCDC85A, CCDC92, CCKBR, CCN1, CCN2, CCPG1, CD109, CD1D, CD24, CD248, CD4, CD44, CD74, CD83, CD99, CDC42EP2, CDC50B, CDH1, CDH10, CDH11, CDH2, CDH20, CDH24, CDH3, CDK14, CDKN1A, CDS1, CDX1, CDX2, CEBPZOS, CELF5, CELSR2, CEND1, CENPE, CERCAM, CFAP410, CFAP95, CGN, CGNL1, CHGA, CHGB, CHRDL1, CHRM3, CHRNB2, CHRNB4, CHST4, CHST8, CIART, CIMAP3, CKMT2, CLDN11, CLDN3, CLDN4, CLDN7, CLU, CMKLR1, CNKSR2, CNKSR3, CNMD, CNRIP1, CNTFR, CNTN1, CNTNAP2, COL11A2, COL13A1, COL1A1, COL23A1, COL2A1, COL5A1, COL8A2, COL9A1, COL9A2, COL9A3, COLGALT2, COQ8A, COX6B2, CPNE9, CPZ, CR2, CRABP1, CRABP2, CRACR2B, CRB2, CRB3, CRIP3, CRIPTO, CRIPTO3, CRISPLD2, CRYBB1, CRYBG2, CRYM, CSK, CTNNA2, CTTNBP2, CUEDC1, CUZD1, CXCL14, CXCL5, CXCL6, CYB561, CYBA, CYP11A1, CYP26A1, CYP2S1, CYP2U1, CYRIA, DAB2, DACH1, DACT1, DAZL, DCAF12L1, DDIT3, DDIT4L, DDX25, DENND1C, DES, DGAT2, DGKB, DGKK, DHRS3, DIPK2A, DISP2, DKK1, DKK4, DLEU7, DLL1, DLL3, DMRTA1, DMTN, DNER, DNMBP, DNMT3B, DOCK2, DOK5, DPP4, DPP6, DPP7, DPPA4, DPYSL3, DSEL, DSP, DTNA, DTWD2, DTX1, DTX3L, DUSP16, DUSP6, DYSF, ECHDC3, EDAR, EDIL3, EEF1A2, EFEMP1, EFHC2, EFHD1, EFNB1, EFNB2, EGFLAM, EGFR, EGLN3, EIF2AK4, ELAVL2, ELF3, ELFN1, ELFN2, ELK3, ELMO3, EMILIN1, ENG, ENPP5, EOGT, EOMES, EPB41L3, EPB41L4B, EPCAM, EPHA1, EPHA2, EPHA8, EPHB1, EPHB3, EPHB6, EPOP, EPPK1, ERBB2, ERRFI1, ERVMER34-1, ESPN, ESRP1, ESRP2, ESYT3, ETS1, EVA1A, EVA1B, EVX1, EXPH5, F2RL1, FAAH, FABP3, FAM110B, FAM110C, FAM124A, FAM162A, FAM167A, FAM222A, FAM43A, FAM53B, FAM78A, FAM86B1, FAT4, FBN2, FBXL14, FBXL16, FBXO2, FBXO41, FCHO1, FEZ1, FEZF1, FGD4, FGF17, FGF18, FGF19, FGF2, FGF4, FGF8, FGFBP3, FGFR2, FGFRL1, FHDC1, FKBP9, FLRT2, FLT1, FLVCR2, FN1, FNDC10, FNDC5, FOXB1, FOXC1, FOXD3, FOXH1, FOXI3, FOXN3, FOXO1, FOXO4, FOXO6, FOXP4, FRAT2, FRY, FRZB, FSCN1, FST, FSTL4, FUT2, FUT9, FXYD6, FZD1, FZD10, FZD5, FZD7, FZD8, GABBR2, GABRA5, GABRB2, GABRB3, GABRQ, GAD1, GAL, GALNT18, GALNT3, GALNT6, GAREM2, GARIN5A, GASK1A, GATA4, GATA6, GBX2, GCNT2, GDAP1, GDPD2, GEN1, GJA1, GJA3, GJA5, GLB1L3, GLCE, GLIPR1L1, GLS2, GLT8D2, GLYATL1, GMPR, GNAI1, GNAO1, GNG2, GNG3, GNG4, GNPTAB, GPATCH11, GPC4, GPLD1, GPM6B, GPR160, GPR176, GPR37, GRAMD2B, GRB7, GRHL2, GRIA4, GRID2, GRIK2, GRIK4, GRIN2A, GRIN2B, GRIN2D, GRM3, GRTP1, GSTO1, GSTO2, GUCA1A, GUCY1B1, HAGHL, HAPLN3, HBP1, HCN1, HDAC9, HEBP1, HECW1, HENMT1, HERC5, HES1, HES7, HESX1, HGSNAT, HHAT, HHIPL2, HIPK2, HK2, HLA-DOA, HLA-DPB1, HMCN1, HMCN2, HMOX1, HMX2, HOOK1, HOOK2, HOXA1, HOXA3, HOXB1, HOXB2, HPCAL4, HS3ST5, HSD11B2, HSPA2, HTRA1, ICA1, ICAM3, ID3, IDO1, IER3, IER5L, IGFBP2, IGFBP3, IGSF21, IKZF1, IL10RB, IL13RA1, IL17RB, IL17RD, IL1RAPL1, INHBB, INSR, INTS6L, IQSEC2, IRF6, ISLR, ISLR2, ITGA2, ITGA3, ITGA4, ITGA5, ITGA6, ITGB8, ITIH5, ITPK1, ITPR3, ITPRID2, JADE1, JAKMIP2, JARID2, JCAD, JMY, JPH4, KAT7, KBTBD8, KCND2, KCNG3, KCNH5, KCNJ11, KCNK1, KCNK12, KCNK5, KCNK6, KCNMA1, KCNN2, KCNQ4, KCP, KCTD12, KCTD8, KDF1, KDM4C, KHDRBS3, KIAA0040, KIF21A, KIF5A, KIFAP3, KIFC3, KIRREL2, KITLG, KIZ, KLHDC7A, KLHL24, KLK10, KMT5A, KRT7, KRTCAP3, KSR2, L1CAM, L1TD1, LAD1, LAMC2, LARGE2, LCK, LDB2, LDLRAD4, LEF1, LGALS3BP, LGI1, LGI2, LHFPL4, LHFPL6, LHX4, LIMCH1, LINGO1, LINGO2, LIX1L, LLGL2, LMCD1, LMF1, LMO3, LMO7, LMTK1, LNX1, LPAR3, LPAR6, LPL, LRFN5, LRIG1, LRP4, LRRC3, LRRC3B, LRRC4, LRRC4C, LRRC55, LRRC75A, LRRN1, LRRN2, LUZP2, LY75, LZTS3, MACC1, MACROH2A2, MAF, MAGEL2, MAL2, MALL, MALT1, MAMDC2, MAN1C1, MAP2K6, MAP3K5, MAP6, MAP7, MAPK13, MAPK8IP1, MARVELD3, MATCAP2, MATK, MBNL1, MBNL3, MCC, MCOLN3, MDFIC, MEGF10, MEGF11, MEIOC, MERTK, MESP1, MET, MFAP4, MFGE8, MFSD6, MGST2, MID1, MIMS2, MIXL1, MLLT3, MLLT6, MMP2, MMP24, MOB3B, MOB3C, MPP1, MPP2, MPPED2, MPV17L, MRAP2, MRC2, MSGN1, MSX1, MSX2, MT1E, MT1F, MT1G, MTA3, MTMR7, MTUS1, MUC3A, MXRA7, MYB, MYC, MYCN, MYLIP, MYO18A, MYO1E, MYO1F, MYO3B, MYO5C, MYO7A, N4BP3, NACAD, NAIP, NALF2, NAV2, NBEA, NBPF15, NBPF8, NBPF9, NEBL, NECTIN3, NEDD4, NEFL, NEGR1, NFE2L3, NFIC, NGFR, NHSL2, NIBAN1, NIN, NIPA1, NIPA2, NIPAL1, NIPAL3, NKAIN2, NKD1, NKX1-2, NKX6-1, NLGN3, NME3, NME5, NMNAT2, NMRK2, NOD1, NOS2, NOTUM, NOVA2, NPAS1, NPDC1, NPFFR2, NPIPB6, NPR1, NPTX1, NPTXR, NPY1R, NR3C1, NRG1, NRIP1, NRP2, NRXN1, NRXN2, NRXN3, NSG1, NTM, NTN1, NTS, NWD2, OAF, OCLN, ODC1, OLFML2B, OLFML3, OLIG2, ONECUT2, OPRD1, OSBPL10, OSBPL6, OTUD1, OTUD7A, OTX2, P2RX5, PABPC4L, PACSIN1, PADI2, PAIP2B, PAK3, PAK6, PALM2AKAP2, PALM3, PANX2, PAQR5, PARD6A, PARP12, PARP14, PARP9, PATJ, PBX1, PCBP4, PCDH10, PCDH9, PCDHB14, PCDHGC3, PCDHGC4, PCLO, PCNX2, PCOLCE, PCSK1, PCSK6, PDE2A, PDE3A, PDE4B, PDE4C, PDE4D, PDGFC, PDGFD, PDK1, PDZD2, PDZD4, PDZRN3, PFKP, PGBD5, PGM1, PHC1, PHC2, PHLDA1, PHYHIP, PIEZO1, PIEZO2, PIK3CD, PIK3R1, PIK3R5, PIM2, PIP4P2, PIP5K1B, PIP5KL1, PIPOX, PITPNM3, PITX2, PKDCC, PKIG, PKP2, PLA2G2A, PLA2G4C, PLAAT1, PLAAT3, PLAGL1, PLAU, PLCB2, PLCE1, PLD5, PLEKHA2, PLEKHA6, PLEKHB1, PLEKHF1, PLEKHG6, PLP2, PLPP1, PLPP2, PLPP3, PLXNA4, PNMA3, PNPLA5, PODXL2, POLR3G, POU3F1, PPFIA3, PPFIBP2, PPL, PPM1B, PPM1N, PPP1R16A, PPP1R16B, PPP1R1B, PPP2R2B, PRDM14, PREX1, PRKAR1B, PRKAR2B, PRKCB, PRKCH, PRMT2IP, PRODH, PROM1, PROS1, PROX1, PRR5-ARHGAP8, PRRG3, PRRX1, PRSS16, PRSS35, PRTG, PSMB8, PTCHD1, PTCHD4, PTGES, PTGIS, PTPRN2, PWWP2A, PYGM, PYGO1, RAB17, RAB33A, RAB3A, RAB3C, RAB42, RABGAP1L, RAI1, RAMP2, RAP1GAP2, RAPGEF5, RARRES2, RASD2, RASEF, RASGRF2, RASGRP2, RASSF9, RBFOX3, RBM20, RBM43, RBM47, RBP1, REEP6, RELL2, REPS2, RGL3, RGMB, RGPD6, RGS17, RGS5, RHBDD2, RHBDF1, RHOB, RHOD, RHOH, RHPN2, RIMKLA, RIN2, RIPK4, RIPOR1, RIPOR2, RND1, RND2, RNF122, RNF125, RNF144B, RNF19A, RNF24, RNF43, RNFT1, RNLS, ROBO2, ROR1, ROR2, RORB, RPL22L1, RPP25, RRAGD, RSPO3, RTL5, RTN1, RUNX1T1, RYR1, S100A16, S1PR1, SACK1F, SALL1, SALL2, SALL3, SAMD12, SAMHD1, SATB2, SCG5, SCHIP1, SCML1, SCN1A, SCN4B, SCN9A, SCNN1A, SCUBE1, SEC14L5, SEC24D, SEL1L3, SEMA3C, SEMA3F, SEMA4A, SEMA5B, SEMA6B, SEMA6D, SEPHS1, SERINC5, SERPINB9, SERPINE2, SERPINF1, SERTAD2, SETD4, SETD7, SEZ6, SEZ6L, SFRP1, SFRP2, SGK1, SGK3, SGMS1, SGSM1, SH2D3A, SH2D3C, SH3GL2, SH3YL1, SHANK2, SHFL, SHISA2, SHOX2, SHROOM4, SIGIRR, SIPA1L2, SIX3, SKA1, SKAP2, SLAIN1, SLC13A3, SLC16A12, SLC16A14, SLC17A9, SLC18A2, SLC19A3, SLC1A1, SLC1A3, SLC1A4, SLC22A23, SLC22A3, SLC24A2, SLC24A3, SLC25A21, SLC27A2, SLC27A6, SLC29A1, SLC2A12, SLC30A3, SLC30A4, SLC35G1, SLC37A1, SLC38A4, SLC39A10, SLC39A11, SLC39A8, SLC41A2, SLC43A2, SLC44A1, SLC47A1, SLC4A11, SLC4A8, SLC68A1, SLC6A11, SLC7A11, SLC7A2, SLC7A3, SLC7A8, SLC8A1, SLC9A7, SLCO2A1, SLCO4A1, SLIT2, SLITRK5, SLITRK6, SMAP2, SMARCA2, SMIM10L2A, SMOC2, SMPD1, SMPDL3B, SMYD2, SNAI2, SNAI3, SNCB, SNTB1, SNTG2, SOAT1, SOCS1, SOD3, SORBS2, SORCS1, SORCS2, SORL1, SOX3, SP110, SP5, SP6, SP8, SPART, SPIN2A, SPMIP4, SPON1, SPR, SPRED2, SPRY1, SPRY3, SPTSSB, SRRM4, SSPN, ST14, ST8SIA2, ST8SIA4, STAC2, STAP2, STEAP1, STEAP3, STIM1, STMN2, STMN3, STOM, STRA6, STXBP5L, SYN1, SYN3, SYNDIG1L, SYNE4, SYNGR3, SYNPO2, SYP, SYT13, SYT16, SYT2, SYT3, SYT7, SYTL2, TAC3, TACR3, TAF4B, TAFA4, TAGLN3, TAP2, TBC1D2, TBC1D8, TBX6, TBXT, TCERG1L, TCF15, TCF7, TCF7L1, TCF7L2, TCHP, TDRP, TENT5B, TERF1, TERT, TESC, TFCP2L1, TFE3, TGFB1, THBS1, THSD7B, THY1, TIAM1, TIFA, TINAGL1, TJP2, TJP3, TLCD3B, TLCD4, TLE1, TM4SF18, TMEM108, TMEM125, TMEM132B, TMEM132C, TMEM132D, TMEM151B, TMEM154, TMEM178A, TMEM178B, TMEM198, TMEM200A, TMEM26, TMEM266, TMEM63C, TMEM64, TMPRSS2, TMSB4X, TMT1A, TMTC2, TNC, TNFRSF10C, TNFRSF11B, TNFRSF19, TNFRSF8, TNFRSF9, TNFSF11, TNNI3, TNRC18, TNS2, TOX, TOX3, TP73, TPM1, TRABD2A, TRANK1, TRIB1, TRIL, TRIM24, TRIM38, TRIM9, TRIML2, TRMT9B, TRNP1, TRPC4, TRPM3, TRPS1, TRPV4, TSPAN18, TSPAN2, TSPAN4, TSPOAP1, TTBK1, TTC29, TTC9, TTLL12, TTYH1, TUBA4A, TUBB2A, TUBB2B, TUBB4A, TVP23A, TYRO3, UGP2, UNC13A, UNC13D, UNC5A, UNC5B, URAD, USP18, USP44, USP9X, VAMP8, VANGL1, VAV3, VEPH1, VIL1, VIM, VIPR1, VSNL1, VWCE, WARS1, WDR17, WLS, WNT3, WNT3A, WNT5B, WNT8A, XKR7, XYLT1, YAF2, YPEL2, ZBTB10, ZBTB3, ZBTB38, ZBTB44, ZCCHC12, ZDHHC22, ZEB1, ZEB2, ZFHX3, ZHX3, ZIC2, ZIC3, ZIC5, ZMAT4, ZNF165, ZNF185, ZNF385C, ZNF395, ZNF398, ZNF436, ZNF483, ZNF503, ZNF512B, ZNF516, ZNF600, ZNF70, ZNF703, ZNF860, ZNF878, ZSCAN10, ZYG11A
Column: mmc2.xlsx-TableS1-Unnamed_4

Genes (837): ABCA3, ABCC2, ABHD12B, ABTB3, ACBD7, ACKR3, ACTA2, ACTG2, ADA2, ADAMTS18, ADAMTS4, ADCK2, ADCY5, ADCY8, ADGRB2, ADGRE5, ADGRF5, ADGRG2, ADGRG6, ADGRL2, ADM, AFAP1L2, AFF1, AFF3, AGPAT3, ALK, ALPK2, ALPL, AMER2, ANGPT1, ANGPTL1, ANKRD33B, ANO5, ANPEP, ANXA1, AP3B2, APBB2, APCDD1, APLNR, APOLD1, ARG2, ARHGAP20, ARHGAP23, ARHGAP28, ARHGAP29, ARHGAP31, ARHGAP45, ARHGDIB, ARHGEF16, ARHGEF28, ARHGEF40, ASCL2, ASRGL1, ATP6V0E2, ATP8A1, B3GALT5, B3GAT2, BAMBI, BCL11A, BCL11B, BDNF, BEND7, BEX1, BEX2, BGN, BLACAT1, BLVRB, BMAL2, BMP4, BMP5, BNC1, BNC2, BRSK2, C1S, C2CD4A, C2CD4C, C3orf52, C3orf70, CA14, CA4, CABP1, CACNA1B, CACNA1E, CACNA1G, CALCRL, CALD1, CAMKV, CAMSAP3, CARMIL1, CAVIN1, CAVIN4, CCBE1, CCDC169, CCDC177, CCDC69, CCDC80, CCDC88C, CCL2, CCN1, CCN2, CD109, CD24, CD248, CD34, CD4, CD55, CD82, CD9, CDC42EP5, CDH2, CDH20, CDH4, CDK18, CDK6, CDON, CDX2, CELSR1, CELSR2, CER1, CHRDL1, CHRND, CHST15, CHST2, CHSY3, CKB, CKMT1A, CKMT1B, CLDN1, CLEC1A, CLIP4, CLVS2, CNN1, CNTNAP4, COBLL1, COL11A1, COL12A1, COL16A1, COL1A1, COL1A2, COL23A1, COL26A1, COL3A1, COL6A1, COL6A3, COL9A3, COLEC12, CPED1, CPNE4, CPQ, CRABP1, CRB2, CREB3L1, CRHR1, CRISPLD2, CSF1, CSMD2, CSRNP3, CTNNA2, CTNND2, CTSH, CTSK, CUBN, CUX2, CX3CL1, CYBRD1, CYP1B1, CYP24A1, CYP39A1, CYTL1, DAB2, DACH1, DACT3, DAPK2, DBNDD2, DCLK1, DDR2, DES, DIPK2A, DIRAS1, DISC1, DISP1, DLGAP1, DLL1, DLX1, DMTN, DNAH11, DNAH9, DNAJC12, DNMT3B, DOCK11, DOCK3, DPF3, DPP4, DPP6, DPPA4, DPYD, DPYSL5, DSC2, DSC3, DSG2, EDAR, EDIL3, EDN3, EDNRA, EFEMP1, EFNA5, EFNB2, EMB, EMID1, EMILIN1, EMILIN2, ENDOD1, ENO2, ENPP4, EPB41L4A, EPHA3, EPHA5, EPHA7, ERC2, ETS1, EVA1B, EYA1, F11R, FABP3, FAM124A, FAM13C, FAM184A, FAM241B, FBLN2, FBLN5, FBN1, FERMT2, FGF12, FGF13, FGF17, FGF19, FGF7, FGF8, FGF9, FGFBP3, FGFR2, FGFRL1, FHDC1, FHIP1A, FHL3, FIGN, FLNC, FLRT1, FLRT3, FLT1, FMN2, FOXB1, FOXD3, FRAT2, FRMD5, FRMD6, FRZB, FUT9, FZD10, FZD8, GABRA2, GABRB2, GABRQ, GAD1, GADD45B, GAL3ST3, GALNT17, GALNT18, GALNT2, GAS1, GATM, GBX2, GCHFR, GCNT1, GCNT2, GCOM1, GDF10, GFPT2, GLB1L2, GLCE, GLDC, GLI2, GLIS3, GLT1D1, GLT8D2, GMPR, GNG11, GNG2, GNG4, GNG7, GPC6, GPM6A, GPM6B, GPR153, GPR160, GPR176, GPRC5C, GRAMD1B, GREB1L, GRIA3, GUCY1A1, GXYLT2, HAPLN1, HAS2, HAS3, HCN1, HDAC9, HDC, HERC5, HEY2, HEYL, HLA-C, HNF1B, HNMT, HOOK1, HOXA2, HOXA3, HOXA4, HOXB1, HOXB3, HOXB4, HOXB9, HOXC10, HOXC11, HOXC4, HOXC6, HOXD10, HOXD11, HOXD12, HOXD13, HOXD4, HS3ST3A1, HS3ST4, HSD17B14, HSPA12B, HUNK, IER3, IFI6, IGFBP3, IGFBP7, IGFBPL1, IGSF10, IGSF3, IGSF9, IGSF9B, IL11RA, ILDR2, INA, INKA1, INPP4B, INSYN1, IRAG1, IRS1, IRX2, ISLR2, ITGA1, ITGA4, ITGA7, ITGA9, ITM2C, ITPR3, JAM2, JPH2, KAZN, KCNC1, KCNC4, KCNIP1, KCNK10, KCNK2, KCNMB1, KCNQ5, KERA, KHK, KIAA0040, KIAA1671, KIAA1755, KIF1A, KIF21A, KIF5A, KIFC3, KIRREL3, KISS1R, KLF6, KLHL14, KLHL4, KREMEN1, KSR1, L1CAM, LAMA2, LAMA4, LAMB1, LAMC3, LARGE2, LEMD1, LGALS1, LGALS3BP, LHFPL2, LHX2, LIFR, LIMA1, LIN28A, LINC02798, LMO2, LMX1B, LNX2, LONRF2, LOX, LPAR1, LPL, LPP, LRAT, LRATD1, LRRC10B, LRRC17, LRRC4C, LRRC55, LRRC8C, LRRN2, LRRN4CL, LSAMP, LSR, LY6G6D, LY6G6F-LY6G6D, LYPD1, LYPD6B, MAB21L2, MAL2, MAMDC2, MAML2, MAML3, MANSC1, MAOA, MAP1A, MAP3K21, MAPK15, MAPK4, MAPKBP1, MARCHF4, MARCHF9, MAST1, MATN3, MBNL2, MBNL3, MCF2L, MDFI, MDFIC, MDGA1, MEF2C, MEIS1, MEIS2, MEOX2, METRN, METRNL, MFAP2, MGAT4A, MICAL2, MLLT3, MMP25, MNX1, MPP1, MPPED2, MPV17L, MPZ, MTUS1, MUSTN1, MXRA8, MYADM, MYB, MYCL, MYD88, MYL9, MYO16, MYO3A, MYO5B, MYOCD, MYOF, MYZAP, NBEAL2, NBPF10, NBPF14, NBPF19, NCKAP5, NDP, NEBL, NECAB2, NEDD9, NEFH, NEUROG2, NEXMIF, NFASC, NFATC1, NFE2L3, NFIA, NGFR, NHSL2, NID2, NKD1, NKD2, NKX1-2, NKX3-1, NKX6-1, NOG, NOTCH2, NOTCH2NLA, NPDC1, NPR3, NPTXR, NPY1R, NQO1, NR2F1, NR2F2, NR3C1, NRCAM, NRG2, NRIP1, NRXN2, NTF3, NTRK2, NXPH4, OLFM2, OLFM3, OLFML1, OLFML2A, OLFML3, OSMR, P3H2, P4HA2, PABPC4L, PAG1, PAIP2B, PALM2AKAP2, PARD6B, PAX3, PBX3, PCDH17, PCDH19, PCDH7, PCDH9, PCDHA10, PCDHGA10, PCDHGB7, PCOLCE, PCSK6, PCSK9, PCYT1B, PDE11A, PDE3A, PDE4B, PDE5A, PDGFC, PDGFD, PDGFRB, PDLIM4, PDPN, PDX1, PDYN, PDZD2, PDZRN3, PEAR1, PELI1, PFKP, PHLPP1, PI15, PIANP, PIR, PITX2, PKDCC, PKP2, PLAGL1, PLCB1, PLCH1, PLD5, PLEKHA6, PLEKHH1, PLPPR1, PLS3, PLXDC2, PLXNA2, PLXNA4, PLXNC1, PNMA3, PODXL, POU6F2, PRDM1, PRELP, PRKCZ, PRKG1, PROM1, PRR16, PRR36, PRRX2, PRSS23, PRSS35, PRSS56, PTGES3L, PTGS2, PTH1R, PTPRB, PTPRO, PTPRR, PWWP3B, RAB32, RAB3C, RAB3IL1, RAB3IP, RAPGEF3, RASGRP1, RASSF2, RASSF3, RASSF8, RBFOX3, RBMS3, REEP1, RFTN1, RFTN2, RGL1, RGMA, RGS16, RGS5, RGS6, RGS7, RHBDL3, RHPN1, RNF152, RNF175, RNF182, RPE65, RPRM, RPS6KL1, RRAGD, RTN1, RUNDC3B, RUNX1T1, RYR1, RYR2, S100A11, S1PR2, S1PR3, SACK1G, SACK1H, SALL1, SALL4, SAMD12, SAMD4A, SAMHD1, SAT1, SBF2, SCARF2, SCGN, SDC1, SDC2, SEC24D, SELENOM, SEMA3C, SEMA4D, SEPTIN11, SEPTIN3, SERTAD4, SFRP2, SGCD, SH2D3C, SH3BP5, SH3RF3, SHD, SHISA6, SHISA9, SHISAL2B, SHROOM3, SHTN1, SIPA1, SKIDA1, SLAIN1, SLC13A3, SLC16A10, SLC16A4, SLC16A9, SLC18A1, SLC1A1, SLC22A23, SLC24A2, SLC35F3, SLC35G2, SLC38A4, SLC6A15, SLC7A11, SLC8A3, SLC8B1, SLCO5A1, SLFN13, SLIT3, SLITRK6, SMAD9, SMIM32, SMOC1, SNAI1, SNAI2, SNTA1, SORBS1, SORCS2, SORT1, SOSTDC1, SOX10, SOX13, SOX2, SOX21, SOX6, SOX9, SP8, SPAG6, SPARCL1, SPATS2L, SPHK1, SPIN2A, SPINT2, SPOCK1, SPOCK3, SPON1, SPRY1, SPTBN1, SRCIN1, ST6GALNAC3, ST6GALNAC5, STAC, STC2, STEAP2, STEAP3, STK32B, STON2, STOX1, SULF1, SULT4A1, SVEP1, SVIL, SYNE1, SYNPO, SYNPR, SYT10, TAGLN, TBX15, TC2N, TCERG1L, TCF4, TCIM, TCN2, TEK, TENM2, TESC, TEX15, TFAP2B, TFAP2C, TFPI, TGFB1I1, TGFB2, TGFB3, TGFBI, TGFBR3, THBS1, THSD4, THSD7A, TIMP3, TIMP4, TJP2, TLCD2, TLN2, TM7SF2, TMEFF1, TMEM119, TMEM151B, TMEM198, TMEM200B, TMEM204, TMEM35A, TMEM51, TMEM62, TNFRSF11B, TNFRSF21, TNS1, TNS2, TNS3, TOX3, TP73, TPCN1, TPD52, TPM1, TPM2, TRABD2A, TRAF5, TRERF1, TRIM9, TRPA1, TSHZ1, TSHZ3, TSPAN13, TSPAN18, TSPAN33, TSPO, TTC29, TTYH2, TWIST1, UBASH3B, UGT8, ULBP3, UNC5D, URAD, USP44, VASN, VEGFD, VWA1, VWCE, VWF, WIPF3, WIPI1, WNK2, WNT11, WNT2B, WNT5A, WWTR1, XIRP2, XPNPEP2, ZAP70, ZBTB16, ZBTB46, ZC3HAV1, ZCCHC12, ZCCHC24, ZDHHC12, ZFHX3, ZFHX4, ZFP36, ZIC1, ZIC3, ZIC4, ZMAT4, ZNF154, ZNF488, ZNF512B, ZNF521
Column: mmc6.xlsx-P5_MES_vs_P5_EPI_significant-Unnamed_3
Caption: in mesenchymal cells; FDR < 1%, ≥2-fold change, DESeq2 base mean > 100 reads; **Table S5**  Table S5. List of genes significantly upregulated and downregulated in epithelial and mesenchymal enriched samples and GO (biological processes, molecular function, and cellular component) enrichment analysis

Paper: PMC9023813 (part 1 of 8)
